Paper: PMC10513492
Source: Rummagene, which extracts columns of genes from supplementary tables. Genes are given as human symbols even where the study used another organism, and not in the table's order.

Column: fendo-14-1256045.nxml--Gene
Caption: and activator of transcription 3 (STAT3). These results are shown in Figure 5 and **Table 3**  Thirty core targetsIL6IL1BAKT1TP53STAT3INSJUNCASP3BCL2CXCL8IFNGALBMAPK3IL10PTGS2FOSESR1CCL2HSP90AA1MAPK1MYCCTNNB1IL1AICAM1HIF1ATGFB1MAPK8SIRT1NFKBIAIL2
Genes (30): MAPK1, STAT3, ALB, HSP90AA1, ICAM1, CASP3, HIF1A, SIRT1, NFKBIA, TP53, IL6, MAPK8, CTNNB1, AKT1, IL1B, FOS, CCL2, JUN, IL1A, PTGS2, IL10, INS, IL2, BCL2, CXCL8, ESR1, MAPK3, MYC, TGFB1, IFNG

Column: DataSheet_1.docx-1-Gene
Caption: Radix Puerariae. These results are shown in Table 1 (all ingredients are listed in **Supplementary Table 1**)  Click here for additional data file
Genes (153): CYP1A2, MMP10, MAPK14, GRM5, MAP2, ADH1B, DRD3, AKT1, PRKCB, NR1I3, AHR, CHRM3, ADRB2, CYP1A1, SCN5A, XDH, ADIPOQ, PDE10A, DRD2, CDKN1A, ADRA2C, MAOA, CASP3, CASP9, SLC2A4, PARP1, CHRNA2, FAS, CTSD, HTR2C, SLC6A4, NCOA2, KCNH2, IL10, GRM1, ADRA2A, OPRD1, IL4, TGFB1, ABCC1, ACHE, FOS, NOS2, IL1B, ADRB1, ESR1, ABCB1, SELP, TYR, PDE3A, HTR1B, CCL2, NFKBIA, ALB, ADCY2, AKR1B1, CXCL8, SLC6A3, SULT1E1, IL2, MAPK1, CHRM2, GRIN2D, GRIA2, ALDH3A1, INS, IGFBP3, CYCS, BAX, HTR2A, MAPK3, HTR3A, IFNA1, GSR, TP53, CHRM1, PLAT, IFNG, SLPI, HSP90AA1, GNRH1, ADRA1B, AGTR1, NCOA1, CD14, ICAM1, CHRM5, ADRA2B, PTGS2, CRH, MAPK10, SIRT1, ABAT, VCAM1, MAOB, ERBB3, CD40LG, JUN, VEGFA, HIF1A, BCL2, VCP, SLC6A2, SOD1, CRP, STAT3, CYP3A4, HMOX1, POR, DRD1, ADH1C, NR1I2, IL1A, NR3C2, HMGCR, ESR2, F2R, CHRM4, LEPR, DRD5, ADRA1D, CYP19A1, SELE, DPP4, DRD4, CAT, CYP2B6, MYC, OPRM1, AKR1C3, GABRA1, GJA1, GSK3B, MPO, APP, MMP1, IL6, IFNB1, RASA1, CCND1, PGP, HSPA5, APOB, SERPINE1, GABBR1, GPT, GSTP1, PON1, F3, ODC1, MAPK8, CTNNB1, DIO1
